Gene lists read by software from the paper's tables and supplementary files (Rummagene). Names were converted to human gene symbols, whatever the organism studied; row order is not kept.

Genes (5): COMMD1, FLNA, MIEN1, MYL6, RPS28
Column: cancers-11-01729.nxml--Gene_Aliases
Caption: HMGB2 in these libraries is summarized in Table 1, Table 2, Table 3 and **Table 4**  Proteins identified in the HMGB2 Y2H interactome in primary tumor adenocarcinomaC1QBP (GC1QBP, HABP1, SF2P32)COMMD1FLNAMIEN1MYL6NOP53 (GLTSCR2)RPS28

Paper: PMC6895793
